Paper: PMC8578384
Source: Rummagene, which extracts columns of genes from supplementary tables. Genes are given as human symbols even where the study used another organism, and not in the table's order.

Column: 41598_2021_1131_MOESM1_ESM.docx-1-Gene
Caption: TLR7, IRF1, and IRF2 within the ovary-related network. Detailed information is provided in Tables **S1**  Supplementary Information
Genes (11): AASS, AR, CTSB, CXCL8, GNB1, GTF2F2, NOD1, RAB5C, RAB7A, RAN, SEL1L

Column: 41598_2021_1131_MOESM1_ESM.docx-2-Ovary_network
Caption: TLR7, IRF1, and IRF2 within the ovary-related network. Detailed information is provided in Tables **S1**  Supplementary Information
Genes (6): BST2, ENPEP, GATA1, IRF1, IRF2, TLR4

Column: 41598_2021_1131_MOESM1_ESM.docx-2-Gene
Caption: TLR7, IRF1, and IRF2 within the ovary-related network. Detailed information is provided in Tables **S1**  Supplementary Information
Genes (23): ACADM, BST2, CCL2, CCL3, CTSB, ESR1, HDAC2, HMGB1, HS2ST1, IRF1, IRF2, NEU1, NOD2, POR, PRKACA, RDX, RPL36, SRP54, TBK1, TLR7, TLR9, TNF, UBAP2L

Column: 41598_2021_Article_1131.nxml--OVARIES
Caption: The subsequent network topological analysis identified **4**  Connectivity degrees in both PPI networksGeneRDXHMGB1RAB5CIRF2GTF2F2
Genes (5): HMGB1, IRF2, RAB2A, RAB5C, RDX

Column: 41598_2021_Article_1131.nxml--Unnamed_2
Caption: The subsequent network topological analysis identified **4**  Connectivity degrees in both PPI networksGeneRDXHMGB1RAB5CIRF2GTF2F2
Genes (5): GTF2F2, HMGB1, IRF2, RAB5C, RDX
